Source: Rummagene, which extracts columns of genes from supplementary tables. Genes are given as human symbols even where the study used another organism, and not in the table's order.

Genes (33): USP7, IFNA1, UBR4, FBXO3, HERC5, RNF126, CBFB, USP14, RAF1, EIF2AK2, CYLD, USP38, USP10, STAT1, TRIM52, UCHL1, STUB1, STAMBP, TRIM33, SOCS1, TRIM7, TNFAIP3, TRIM56, FBXW11, STAM, TRIM32, SAP30, STAT2, HAVCR1, ISG15, TRIM21, TRIM23, KRAS
Column: viruses-16-01727.nxml-Table_3-Protein

Paper: PMC11599102
